Paper: PMC7994223
Gene lists read by software from the paper's tables and supplementary files (Rummagene). Names were converted to human gene symbols, whatever the organism studied; row order is not kept.

Column: 10557_2020_Article_7138.nxml--Gene
Caption: calculations of the results were carried out according to the 2−ΔΔCt methods as described [**1**]  Primer sequences for real-time RT-PCRMMP-1MMP-2MMP-3MMP-7MMP-8MMP-9MMP-13MMP-14IntegrinB2M
Genes (8): MMP13, MMP9, MMP2, B2M, MMP14, MMP7, MMP8, MMP3
